Paper: PMC3842835
Gene lists read by software from the paper's tables and supplementary files (Rummagene). Names were converted to human gene symbols, whatever the organism studied; row order is not kept.

Column: pros0073-1441.nxml--Gene
Caption: quantitative PCR (qPCR) were performed as described elsewhere 28. Primer sequences are given in Table**1**  Primer SequencesSenseACTG2 (SMA)ANGPT1ANGPT2CDKN1A (p21CIP1)CDKN1B (p27KIP1)DKK3HMBSIGFBP3
Genes (5): DKK3 IGFBP3 ANGPT2 HMBS ANGPT1
